Gene lists read by software from the paper's tables and supplementary files (Rummagene). Names were converted to human gene symbols, whatever the organism studied; row order is not kept.

Genes (44): ATP6V1E1 AP1G1 P2RX7 NCF4 ATP6V1H ATP6V0E1 RBSN ATP6V1B1 SPG11 ATP6V1G2 RAB7A UNC13B RAB31 SYT7 ATP6V1F EHD3 CORO1A ATP6V1A NCF1 ATP6V1E2 TCIRG1 GAK ADAM8 MYO7A ATP6V0E2 SRPX ATP6V0A2 NCF2 RAB32 ATP6V1C2 LAMP1 ATP6V0C SYT11 CCDC91 RAB20 TMEM175 ATP6V0B ATP6V1C1 ATP6V0A1 ATP6V1B2 RAB34 ATP6V1D RAB14 ATP6V0D1
Column: pone.0215818.s002.xlsx-DCM_vs_CNT-GENE_CODE; pone.0215818.s002.xlsx-DCM_vs_CNT-GENE_NAME
Caption: With regard to phagocytosis, we identified 44 genes related to this degradation process (**S2 Table**)  Additional data on phagocytosis-related genes expressed in patients with dilated cardiomyopathy.(XLSX)  Click here for additional data file

Genes (175): GABARAP NPC1 BNIP3L LAMP1 MTM1 PINK1 EXOC4 LRSAM1 HIF1A SIRT1 WAC AKT1 FEZ2 TBK1 FYCO1 LAMTOR2 LARP1B ERN1 HTT ELAPOR1 RAB33B PRKAG1 ATP6V1B2 RALB EXOC1 GBA1 NPRL2 PIK3C3 EXOC8 PRKAA1 UBQLN1 FTH1 PIK3CA ATP6V0E1 TRIM13 VPS33B POLDIP3 VPS26A TECPR1 EPM2A TSG101 HDAC6 NPRL3 C9orf72 TBC1D25 LIX1L ATG14 SUPT5H GABARAPL2 EXOC7 ATP6V1C2 TBC1D14 OPTN ATP6V1B1 QSOX1 ATP6V1C1 TOMM70 MTOR CLN3 PAFAH1B2 CLEC16A NOD1 ATG10 GABARAPL1 LRRK2 SH3GLB1 TSC2 CAPN1 ATP6V0A1 CASP3 CHMP4A VPS13C CAPNS1 SNX5 VAMP8 CALCOCO2 ADRB2 LAMP2 SNAP29 SCFD1 VPS33A ULK1 NRBP2 MTMR3 RRAGD SQSTM1 UCHL1 FTL ATG13 ATP6V1G2 ATP6V1A FEZ1 NCOA4 BNIP3 RNF41 CHMP4B PIP4K2A ATP6V1G1 PHF23 EPG5 IFT20 TOMM7 CDK5R1 LAMTOR5 MCOLN1 VPS26B HTRA2 PRKAB2 LAPTM5 RAB3GAP2 TBC1D12 PRKACA ATP6V0B ATP6V0A2 TSC22D1 PRKAB1 UBQLN4 ATP13A2 VCP CAPN10 RAB12 ATP6V1D MAPK3 LAMTOR1 RAB33A LAMTOR4 STX17 ATP6V0D1 LZTS1 VPS35 PIM2 ATP6V1H IKBKG CHMP3 SNAPIN MAP1LC3B SMCR8 IFT88 MLST8 SEC22C BECN1 RAB1B RALBP1 UVRAG SCOC LAMTOR3 SNX6 NEDD4 LARP1 ATP6V1E2 CDK5 RAB3GAP1 MFN2 SESN2 KDR MAPK8 PIP4K2B RB1CC1 ATP6V1E1 DCN RRAGB MAP1LC3A TSC1 RPTOR HMOX1 UBQLN2 PIKFYVE RIPK2 RRAGA RRAGC SNX14 SLC38A9 RAB5A SMURF1 PIP4K2C
Column: pone.0215818.s001.xlsx-DCM_vs_CNT-GENE_CODE; pone.0215818.s001.xlsx-DCM_vs_CNT-GENE_NAME
Caption: in the main degradation processes, identifying expression 175 genes involved in the autophagy process (**S1 Table**)  Additional data on autophagy-related genes expressed in patients with dilated cardiomyopathy.(XLSX)  Click here for additional data file

Paper: PMC6476534
